Gene lists read by software from the paper's tables and supplementary files (Rummagene). Names were converted to human gene symbols, whatever the organism studied; row order is not kept.

Genes (26): KAZALD1 SLC3A2 TGFBI GADD45B GADD45A TGFA MAT2A VEGFA TIMP1 IGFBP5 SYK EGFR CCN2 OSMR EMP3 PDGFB FTH1 TP53 PDGFA CCN1 PPP2R3B IGFBP4 PPP1R15A SESN3 CCND1 EIF4G2
Column: 1476-4598-5-13.nxml--Gene_symbol
Caption: were identified as being over-represented by the genes altered with fenofibrate treatment (see table **1**)  Selected genes derived from ICA & GO analysis of gene array experiments. Genes are combined into ontologies. Average Fold Changes are calculated from normalised values over the number of spots shown for each gene. As can be seen, not all genes are differentially expressed according to t-test p-values. Genes are instead selected based on their ICA loading (see discussion)GADD45BEIF4G2GADD45APPP1R15APR48SESN3TP53EMP3P8SLC3A2EGFRFTH1IGFBP4OSMRPDGFAPDGFBSYKTGFATGFBIVEGFCCND1CYR61KAZALD1CTGFIGFBP5TIMP1MAT2AMARS

Paper: PMC1475879
